Paper: PMC13774844
Source: Rummagene, which extracts columns of genes from supplementary tables. Genes are given as human symbols even where the study used another organism, and not in the table's order.

Column: Table1.xlsx-Table_S7-Table_S7_List_of_abbreviations
Genes (64): HYCC1, NHEJ1, DDB2, BRCA1, FANCI, RNF8, EXO1, CHEK1, RAD51, KAT2B, PRKDC, SLX4, XRCC4, HMGB1, MDC1, FEN1, HR, RIF1, IGF1R, KDR, GAPDH, ROS1, NR1H2, XPC, POMT1, FANCD2, LIG3, CD274, UIMC1, PARG, RAD50, PLK1, ATRIP, NEIL1, CHEK2, PARP1, EGFR, RFWD3, ZUP1, NEDD8, LIG4, ATM, PNKP, DNMT1, KITLG, PTEN, PCNA, SSB, MRE11, AKT1, ATR, DDR1, OGG1, RNF168, PALB2, AATF, INSR, APEX1, TOPBP1, XRCC1, RNF4, HDAC9, BLM, BRCA2
